Paper: PMC8138778
Gene lists read by software from the paper's tables and supplementary files (Rummagene). Names were converted to human gene symbols, whatever the organism studied; row order is not kept.

Column: mmc1.docx-1-Gene
Genes (10): CEBPA CRYAB DSP IGFBP1 LGALS9 NTSR1 OLFML2A OLFML2B SCARA5 TPD52L1
